Gene lists read by software from the paper's tables and supplementary files (Rummagene). Names were converted to human gene symbols, whatever the organism studied; row order is not kept.

Genes (193): ABI3BP ACACB ADGB ADH6 AK9 AKAP9 ANK3 ANKRD18B ANKRD36C APP ARID4B ARPC4 ARPC4-TTLL3 ATP2B4 ATP6V1D B3GNT5 BLM BLTP1 CALD1 CALML4 CAPS2 CCDC146 CCDC30 CCDC40 CD44 CDHR3 CENPF CFAP251 CFAP54 CFAP58 CFB CFHR3 CFLAR CHD3 CIT CNTRL COL11A1 COL24A1 COL28A1 COL6A3 CREB5 CSPP1 CTNND1 CTSC DAW1 DEPDC1 DHRS9 DMD DNAH11 DNAH14 DPY30 DST DYNC1I2 DYNLT2B DZIP3 EGLN3 EHF ELK3 ENPP3 ERBIN FAM13A FAM47E FBLN5 FBXW10B FGGY FHAD1 FN1 FOXP1 FTO FZD6 HEPACAM2 HIGD1A HIPK3 HNRNPF HYDIN IDS IGF2BP3 JPT2 KIAA1217 KIF14 KIF6 LAMP2 LEPR LIMA1 LIMK2 LMO7 LRMDA LRRC23 LRRFIP1 LTBP1 MAP3K13 MOK MRTFB MSH3 MTRR MYO6 N4BP2L2 NASP NAV2 NDRG2 NDUFAF6 NEDD4L NEK5 NEXN NFX1 NME1-NME2 NME5 NME9 NNT NRG4 OGN OSBPL3 OSBPL6 OXR1 P4HA2 PALLD PALS2 PARD3 PDE4D PEDS1-UBE2V1 PIEZO1 PKM POLQ POU2AF1 PPP1R12B PPP1R42 PPP3R1 PRR4 PTPRA PTS RAD54B RAPGEF5 RASA4 RASA4B RGS22 RIPOR2 RPL35A RSPH10B2 RTN4 RUMY2 RUNX1 RYR3 SEC31A SELENOI SEMA3C SLC25A16 SLC7A2 SLC9B2 SLCO1A2 SMYD3 SNX5 SON SORBS2 SORBS3 SPAG1 SPAG16 SPAG5 SPATA6L SPATS2L SPC25 SPDL1 SPEF2 SPINK5 ST3GAL6 STBD1 STING1 SYNE1 SYTL2 TACC1 TARDBP TBC1D15 TBCD TCERG1 TENM2 TGFBR3 TJP1 TMBIM4 TMEM123 TMEM232 TNC TNPO2 TNRC6B TPM1 TRIP13 TSGA10 ULK4 USP10 USP6 VARS2 VPS13B WDR49 WWP2 XPNPEP3
Column: 12864_2017_3819_MOESM4_ESM.xlsx-concordant-gene
Caption: Fig. 6c and resulted in 662 common exons that were reported in Additional file **4**  The list of consistent exons that were detected by both platforms and functional annotations of the corresponding genes. (XLSX 104 kb)

Genes (194): ABI3BP ACACB ADGB ADH6 AK9 AKAP9 ANK3 ANKRD18B ANKRD36C APP ARID4B ARPC4 ARPC4-TTLL3 ATP2B4 ATP6V1D B3GNT5 BLM BLTP1 CALD1 CALML4 CAPS2 CCDC146 CCDC30 CCDC39 CCDC40 CD44 CDHR3 CENPF CFAP206 CFAP251 CFAP54 CFAP58 CFB CFHR3 CFLAR CHD3 CIT CNTRL COL11A1 COL24A1 COL28A1 COL6A3 CREB5 CSPP1 CTNND1 CTSC CYFIP1 DAW1 DEPDC1 DHRS9 DMD DNAH11 DNAH14 DPY30 DST DYNC1I2 DYNLT2B DZIP3 EGLN3 EHF ELK3 ENPP3 ERBIN FAM13A FAM47E FBLN5 FBXW10B FGGY FHAD1 FN1 FOXP1 FTO FZD6 HEPACAM2 HIGD1A HIPK3 HNRNPF HYDIN IDS IGF2BP3 KIAA1217 KIF14 KIF6 LAMP2 LEPR LIMA1 LIMK2 LMO7 LRMDA LRRC23 LRRFIP1 LTBP1 MAP3K13 MOK MRTFB MSH3 MTRR MYO6 N4BP2L2 NASP NAV2 NDRG2 NDUFAF6 NEDD4L NEK5 NEXN NFX1 NME2 NME5 NME9 NNT NRG4 OGN OSBPL3 OSBPL6 OXR1 P4HA2 PALLD PARD3 PDE4D PEDS1-UBE2V1 PIEZO1 PKM POLQ POU2AF1 PPP1R12B PPP1R42 PPP3R1 PRR4 PTPRA PTS RAD54B RAPGEF5 RASA4 RASA4B RGS22 RIPOR2 RPL35A RSPH10B2 RTN4 RUMY2 RUNX1 RYR3 SEC31A SELENOI SEMA3C SLC25A16 SLC7A2 SLC9B2 SLCO1A2 SMYD3 SNX5 SON SORBS2 SORBS3 SPAG1 SPAG16 SPAG5 SPATA6L SPATS2L SPC25 SPDL1 SPEF2 SPINK5 ST3GAL6 STBD1 STING1 SYNE1 SYTL2 TACC1 TARDBP TBC1D15 TBCD TCERG1 TENM2 TGFBR3 TJP1 TMBIM4 TMEM123 TMEM232 TNC TNPO2 TNRC6B TPM1 TRIP13 TSGA10 ULK4 USP10 USP6 VARS2 VPS13B WDR49 WWP2 XPNPEP3
Column: 12864_2017_3819_MOESM4_ESM.xlsx-concordant-GnSymbol

Genes (6): CD44 HLA-G POSTN RUNX1 TP63 TP73
Column: 12864_2017_Article_3819.nxml--Gene; 12864_2017_Article_3819.nxml--Ensembl_ID
Caption: Six genes were also selected for exon level analysis based on literature (Table **2**)  Some alternatively spliced genes involved in lung cancer identified in both platformsjunctionsENSG00000073282ENSG00000078900ENSG00000026508ENSG00000204632ENSG00000133110ENSG00000159216

Paper: PMC5461714
